Paper: PMC9822106 (part 88 of 178)
Source: Rummagene, which extracts columns of genes from supplementary tables. Genes are given as human symbols even where the study used another organism, and not in the table's order.

Column: pcbi.1010761.s009.xlsx-Epi_GEMs-V2406
Genes (44): NLRC4, KCNG1, RAB8B, TRERF1, MED15, USP49, RRM2B, TGM1, TMEM71, UBXN2A, AKAP12, KCNMB3, FAM111A, FBXO38, SMG5, UTF1, PLA2G6, ARMH3, MMRN2, TOP3A, ACAP3, CDC20, PHAF1, ACTR3B, SLC49A3, ZDHHC17, LAMB1, WDR82, GAS6, CMC1, PFKFB3, EXOC2, MAP3K11, KHDC4, IRAK2, ELL, IER5L, PLPPR2, ZNF212, ZNF362, RAD9A, TNNT3, TMX3, MUCL1

Column: pcbi.1010761.s009.xlsx-Epi_GEMs-V2407
Genes (47): ZNRF2, NOMO1, CHUK, RBM41, AGPAT3, ZNF689, ASB1, AGK, KIF20B, DES, RASD1, TLE1, TPPP3, SOCS3, SYMPK, ELMOD3, AOPEP, EP300, PGGT1B, TSLIG3B, C12orf60, DIAPH2, TNFRSF11B, FBRS, VPS11, GCLM, SERTAD3, PID1, CCDC80, PRKACB, ADAT2, CDHR3, MRNIP, KRT81, AP4B1, ARMCX4, SERPINA1, CRTAM, LYST, KDM2A, RPAP1, MVB12B, AMPD2, ARHGEF2, EREG, BCAM, RBM15

Column: pcbi.1010761.s009.xlsx-Epi_GEMs-V2408
Genes (46): TRAPPC11, COL10A1, B3GAT2, KANSL2, AHR, FBXW8, ZFP91, CA5B, SNX27, STK36, RNF39, LAMB2, USF3, SIPA1L1, LMO2, CXCL6, DDHD2, IL1RAP, MXI1, RRN3, IRAK4, TAF3, CYP4F22, ZNF841, DRC8, ARMH1, ST3GAL2, NECTIN4, MADD, TET2, GK5, MCM3AP, ELK4, PRPF18, STRN, HIRA, OAS2, TP53INP1, EDN1, AP4E1, PPP1R35, ZNF571, GPD1L, NDRG1, PAEP, TMEM41B

Column: pcbi.1010761.s009.xlsx-Epi_GEMs-V2409
Genes (44): HECTD4, ACBD4, FOXO1, ZNF395, PTPRB, SYP, STXBP5, CD81, ZBTB21, DIP2A, CDK11B, APMAP, CXCL1, GALK2, FAM76A, YOD1, DMXL2, SLC43A2, UXS1, PWWP2A, BRD1, PRKAR2A, TRAFD1, ZNF821, LY6K, CRY1, DMAC2L, DUSP1, ECM1, PRKACA, CWC22, CERT1, ANKRD13A, ZNF451, MMP23B, SEC24B, DNAJC5, PDLIM5, STRBP, GPCPD1, LRRC32, BBS9, CD40, ZNF548

Column: pcbi.1010761.s009.xlsx-Epi_GEMs-V2410
Genes (45): NSUN5, LPAR6, ZNF780A, USP32, KAT8, ZFP30, TSC1, CMIP, RAD54L2, CLIP4, ATG16L2, MPRIP, ABLIM1, CPEB3, ERCC5, FNDC3A, ARHGAP24, RP2, TPD52, LMNA, RASA3, FCMR, FOSL2, AKAP8L, RPAP1, RAB13, SOCS7, GAK, C1orf21, PTGDS, NPRL3, NOMO3, LCAT, SESN1, BCL2A1, TRIM21, RASA4, FHIP2B, KLK6, MTM1, KAT7, RNF6, CRISPLD2, PPM1F, FBXO21

Column: pcbi.1010761.s009.xlsx-Epi_GEMs-V2411
Genes (46): EBLN2, RGS9, VEZF1, ZFAND4, ZNF329, SGSM3, DCAF1, BLNK, NLRX1, SFRP2, PARP4, TK1, FUCA1, XPO6, STRN3, WWP2, RSAD1, CYBB, MVB12B, ZNF836, SLC15A4, ARPIN, EIF4E3, ZNF675, HES4, WWC3, SP2, ANKDD1A, NCOA6, AK9, POLRMT, SIRPB1, SRGAP3, EXOSC6, NCF4, ERGIC1, APPL1, MICAL1, DAGLB, SMAD3, FAM76A, GALK2, PDZD8, PIGM, CHKB, STK38

Column: pcbi.1010761.s009.xlsx-Epi_GEMs-V2412
Genes (46): ZFP82, TRUB1, GABPA, OGG1, MED29, TYW5, MDK, MYL5, PILRB, APAF1, ABI3BP, ZKSCAN1, ZFPM1, ZBTB21, ZNF765, IGFBP2, CPNE7, UPP1, S100P, WWP1, ALDH1A1, PELI1, RBM34, VAV1, CHRNE, TPCN1, HSPBAP1, KHDC4, PSEN1, LIMD1, LRIG2, ZNF77, ITPR1, SEPSECS, ATP13A3, SIN3B, VPS41, MYLK, DHX30, MPZL2, SAMD9L, CDAN1, INTS8, AGO4, BMI1, ZMYND11

Column: pcbi.1010761.s009.xlsx-Epi_GEMs-V2413
Genes (47): STX1A, LIN7A, SEL1L, PABIR3, CMTM8, PRDM1, MED29, SLC26A2, RAB11FIP4, N4BP2, TACC3, NUP50, GPR146, ATG16L1, AP1AR, SDCBP2, RGS5, ZNF561, RANBP9, HIPK3, HYPK, COG1, ZNF395, ACTA2, TRAFD1, FBLN1, CLMN, FBXO9, MRPL10, THY1, ZNF273, RAB2B, KLHL8, KLF2, NUDT19, ZNF384, USP10, PADI2, SMNDC1, DDIT4, MNDA, RRAS2, DDHD1, BCL2, ZNF865, MSRB1, HCFC1

Column: pcbi.1010761.s009.xlsx-Epi_GEMs-V2414
Genes (48): ABHD15, ZBTB18, S100A8, CNFN, CTSV, RCBTB1, MAML2, UMAD1, CADM1, WWC3, CCNG2, AP1S3, CAAP1, CAVIN2, SETD1A, ZFR, TBK1, RGPD5, RFNG, MBOAT7, FAS, S100A2, ASPSCR1, BAZ2B, TTC22, PPM1F, MXD1, DISC1, IER5, BEX2, CCPG1, CD200, UBE4A, TNNC2, SCX, RFWD3, IRF7, POLR2J2, HDDC3, KAT7, LRCH3, HERC4, JAK2, ZSWIM6, C19orf47, TCF7, RPL23A, CA2

Column: pcbi.1010761.s009.xlsx-Epi_GEMs-V2415
Genes (45): SLC38A12, POLR3A, TAF6L, EBLN2, AGAP6, ABHD3, WIPF3, PTTG1, PRR14L, FHL3, ARNT, WDR83, UBE3D, BMI1, LIMK1, SLC17A5, CTSK, TTPAL, IDE, MROH1, ERMAP, HAUS2, XYLT1, PIP, UBE2W, ZNF821, MIOS, CHUK, FASTKD5, SESTD1, TMEM127, SIK3, GABPB2, MAN2B2, KCTD2, ADAP1, DDX60, LIX1L, ZNF570, AKAP17A, ST6GAL1, FAM193B, SKI, STK36, EMB

Column: pcbi.1010761.s009.xlsx-Epi_GEMs-V2416
Genes (45): PCMTD2, MYSM1, PTGS2, KLHL3, PXDN, CHMP7, ARMH3, ZNF654, TOP3A, ZNF813, ZNF564, APOBEC3G, RASGRP4, POSTN, PGGT1B, RBM26, ZNF487, R3HCC1L, KRT18, IGF2, RNF146, DOP1A, CBL, LGMN, ZCCHC24, SLC25A24, THRA, PEX6, TRAPPC11, THAP1, ZCCHC3, ZNF319, CNOT8, TSHZ1, LMNA, BRF1, RHOBTB3, FAM53B, SGK3, TTC33, SRGAP2, SQLE, FUT4, GABPA, TRAFD1

Column: pcbi.1010761.s009.xlsx-Epi_GEMs-V2417
Genes (42): NLRC4, RAPGEF2, KDM5C, HDAC10, ZDHHC21, TP53I11, MAPKAPK2, HMGCR, MAP4K5, RNF43, ZNF317, CSNK2A2, ERMAP, MSLN, ZNF526, SLAMF9, CYB5D2, CFB, NCOA2, PTER, RIT1, MED23, OGG1, ENGASE, SPTLC2, ACKR3, ARMC5, CACNA2D4, PRICKLE4, ACACB, CARF, ANGPTL2, HBB, ENO2, RABGEF1, ZNF559, AGO2, CAMKK2, RHCG, TMPRSS11D, SLC16A10, LRIG1

Column: pcbi.1010761.s009.xlsx-Epi_GEMs-V2418
Genes (46): KBTBD2, TRAF5, ZBTB41, CPD, MEGF9, RAB2B, JUNB, ANKRD27, CLK2, IL11, MYOM2, ZNF597, CEP250, RNASEL, NEK4, USP28, STAC3, ARSD, KDM2A, RHOT1, SNX30, GALNT10, USP24, TDRD3, DPF3, PHF7, ZNF181, PRPF18, UBR5, F8, CCDC144A, SLC23A2, SLC38A7, PGPEP1, RNF122, GABPA, BCLAF3, PROSER3, APC, JOSD1, SUPT6H, KDM2B, SPINT1, IL36RN, PDE7A, STYX

Column: pcbi.1010761.s009.xlsx-Epi_GEMs-V2419
Genes (44): NICN1, PDLIM5, LRIG1, VEGFA, FNDC3A, VPS41, EPCAM, IL13RA1, BRD9, RNF144B, STARD4, CXorf38, PATL1, OPN3, BASP1, ZNF573, ZNF688, WDR48, DMXL2, NPTN, SRCAP, IKBKE, FHIT, ABLIM1, CHFR, TADA2B, CHRNB1, RPS3, CCDC146, CNBD2, LDLRAP1, SULF1, FLVCR2, TINAGL1, RRAGB, DIABLO, PXDN, ZNF75A, MSL2, BTAF1, FAABTP, KIAA0513, PHLDA1, CXXC1

Column: pcbi.1010761.s009.xlsx-Epi_GEMs-V2420
Genes (48): CAVIN1, DSC2, DENND4A, C3orf38, PTMA, IPO8, TBX1, RNPC3, SLC8B1, MDC1, ZNF347, PTPRJ, DNAJC13, KDM5C, SMG6, IRAG2, BBS2, POM121C, PPP2R5A, CCL8, GUCY1A1, MTMR6, FAXDC2, CNN3, LZTR1, NAA30, MIGA1, C3AR1, SUMO4, BMPR2, KIAA0232, VPS39, DRC12, UQCC5, H2AZ1, BCAT1, CAPN12, TMLHE, PDE12, RIPOR2, CEBPD, DPY19L3, USP18, AGL, KLHL8, H4C16, CDKN2A, ZNF668

Column: pcbi.1010761.s009.xlsx-Epi_GEMs-V2421
Genes (44): SNX27, MMP1, LZTR1, KLF11, TENT5C, RGS1, ZNF641, TVP23C, PAFAH2, CA5B, ABCG1, CCDC3, SESN1, SMAD4, AMPD3, PGAP3, HEY1, TRIQK, GNPAT, CSF2, FHOD1, MATN3, PANK3, TMEM161B, LTBP4, PXN, POSTN, WDR89, APOBEC3D, ZKSCAN8, RBP1, ORC4, TLR5, SELL, VWA5A, PTPRG, BEST1, WDR48, HIRA, TRIM35, PLCB2, TARBP1, PPP1R35, SH2B1

Column: pcbi.1010761.s009.xlsx-Epi_GEMs-V2422
Genes (39): TANGO6, ARHGEF11, CCN2, CALCOCO1, ICAM1, ZNF263, HSPH1, UBE2C, KDM5D, ZC2HC1C, ADNP2, PPIP5K2, EHF, ATP13A2, CXCL16, TIGD1, APOL3, LYPLAL1, EXOC3, FGD2, ARK2N, PREX1, UBXN2A, RAF1, FBF1, WNT2, NAA16, HPS3, ETV3, TMEM176B, COQ10A, ZBTB11, CHUK, ZDHHC18, SMNDC1, SESN1, IFITM3, CBL, TNFRSF10D

Column: pcbi.1010761.s009.xlsx-Epi_GEMs-V2423
Genes (43): PATL1, NCOA6, TAB2, METTL4, AGAP6, ZNF431, FCHSD2, HSPA2, KCTD20, MIA3, SLC25A42, PYROXD2, FBXO28, WDTC1, GALNT2, POLR2A, CEP170, USP32, SOWAHD, DCP2, BRWD3, ZNF251, GALK2, ARHGAP11B, TEPSIN, MMRN1, SENP6, CYB561D1, RPS6KA4, IDNK, MAFB, TFEC, GPR146, STC1, NT5C3A, TK2, DOCK11, TRIQK, ANKRD52, DDX39B, ZRANB1, LEF1, PIK3C2A

Column: pcbi.1010761.s009.xlsx-Epi_GEMs-V2424
Genes (40): BPGM, RHOBTB3, RELT, UBASH3B, SERPINH1, TBC1D14, CDKN2C, FRAT2, DOP1B, ARID3A, XAB2, KRT5, FBXO9, MXD1, HOXD8, CENPL, TCTA, RERE, SPINK5, TLR2, TPSAB1, C2CD2L, RBMXL1, SPEF2, MAP3K14, QRSL1, FAM117A, MGST1, SLCO3A1, FBXO38, PRR14L, MNDA, PPP1R16B, SLC9A6, C3, MTMR10, RASA1, TBC1D25, LETM2, RRAGD

Column: pcbi.1010761.s009.xlsx-Epi_GEMs-V2425
Genes (45): ORMDL3, CDH5, UBLCP1, AXL, SGSM2, ABHD17A, OSGIN2, RAF1, LRIG1, VPS13D, RPAP2, PLVAP, RABGEF1, ANGEL2, DBF4, RANBP6, SETD7, ZC3H7A, TYK2, PLXNB2, PTPN9, ANKRD37, PKIG, PHF2, WDR82, TPPP3, H2AX, SBK1, STRN, SLC35A3, MRNIP, MPRIP, HBB, PFKFB3, ZNF234, F3, SENP1, ZBTB10, LYAR, SRGAP2B, SPRR2E, LRIG2, TENT4B, CPNE2, SLC38A7

Column: pcbi.1010761.s009.xlsx-Epi_GEMs-V2426
Genes (43): NCF2, GABARAP, TMX3, CAPN10, GON4L, LAPTM4A, PATZ1, TNKS, HIRA, GPR15LG, FOSB, MEF2A, TSGA10, ZNG1B, COL7A1, OLR1, SKIC2, SDR16C5, RAP2C, HAMP, AGL, ITPRIPL1, DGKQ, PITPNM1, GNL3L, RHCG, AP1S3, EME2, SMIM8, GPR146, ZNF529, SLC16A4, GMPR, TMEM176A, KPNA5, KRT86, BAHD1, EXOC8, CREBBP, CCNT1, CD180, WHAMM, DUOX1

Column: pcbi.1010761.s009.xlsx-Epi_GEMs-V2427
Genes (43): MFSD8, CRADD, CLEC2D, ZNF101, PLOD2, OXNAD1, MLLT3, THUMPD1, LOXL2, AGR2, ZNHIT6, TUT1, HSPBAP1, N4BP1, ZNF18, BMP2K, SGSH, ZBTB41, FGL2, EXOC8, ZNF786, RGS14, CD180, POU2F2, ITGB8, TTC21B, CTSD, ANKMY1, ABCB10, ZNF212, FOXN2, TMEM116, ACOX1, IL13RA2, TCTN3, POLH, SH3TC1, OPN3, IFITM1, CLCN7, CPAMD8, HTT, USP19

Column: pcbi.1010761.s009.xlsx-Epi_GEMs-V2428
Genes (42): EXOC1, STX1A, SF3A2, TBC1D19, PRKD3, IFT38, ZNF512, LYRM1, CLASRP, KRT5, MED15, BRSK1, MATK, S100A8, LYNX1, HTRA3, HSPA1B, HMBOX1, DOCK11, SYNGR1, AKAP11, PCGF3, MBD6, USP28, ARK2N, MMP13, ZSCAN9, GSR, ZNF526, STAT4, ACTB, DOCK5, USE1, PLAGL2, SPHK1, ICAM1, EGFL7, TMED8, EPHA2, DIPK2A, SUPT3H, HIP1

Column: pcbi.1010761.s009.xlsx-Epi_GEMs-V2429
Genes (45): EVI5L, FBXO28, SOCS3, H2BC15, AHCYL2, EPHA1, LRRC8C, CLIP4, LENG8, GCC1, SLFN13, PPP1R3D, SCO2, COG5, PNPLA8, CORO7, MAPDA, ARRDC4, WDR73, CSTB, NBPF19, LRIG2, BOD1L1, MCM7, TMEM63A, RIPK3, WDR89, URGCP, MICB, FGD2, ZNF200, TMEM88, CSRP2, KIF3A, RPL7, HEATR5B, PPP1R12C, CSF2RB, CXCL2, CFP, WDR83, RNF4, ZNF395, IGF2R, CYP2R1

Column: pcbi.1010761.s009.xlsx-Epi_GEMs-V2430
Genes (42): PUM1, TPRN, DPP4, MAU2, OPRL1, SLC7A5, TNFAIP6, ZNF708, TLE3, ZNF354B, KMT5C, DGKD, ZFAND4, CALD1, SYNGR1, TBKBP1, MDC1, KLRC1, ZNF384, LPCAT4, SNX10, LEAP2, NACA2, GALNT11, CEACAM6, PCDH12, TNFSF10, ZHX3, ADPRM, PDLIM1, CLEC4E, TEP1, METTL22, KDM6A, PRPF18, ZNF419, BHLHE40, SNX13, SPP1, ARMCX3, DUOX1, APLN

Column: pcbi.1010761.s009.xlsx-Epi_GEMs-V2431
Genes (43): SLC25A53, POGK, UBE4A, RBM15, ASGR2, CENPV, CCNYL1, RNF214, UVRAG, GNPAT, CCND1, WDR89, GZMH, PANK3, VAMP1, MBD5, ATAD2, WDR83, C3orf62, RELL2, PANK2, TTC7A, TAF6L, ZRSR2, ZNF703, SESN1, SLC2A13, GMIP, ZFYVE27, ARHGAP35, CKLF, ASNS, EFEMP1, SLC5A3, HOXD9, KAT6A, TMEM267, ZNF785, PAXBP1, CPNE2, MOSPD2, AKNA, SMAD1

Column: pcbi.1010761.s009.xlsx-Epi_GEMs-V2432
Genes (44): ABCB7, IL36RN, TRUB1, HFE, ABHD18, SHLD2, HPSE, LILRB3, RXRB, P4HA2, CCDC9, SLC4A8, WDR27, HBA2, FEM1B, KLF8, SRGAP2, LINS1, ZNF500, CUTC, SLF2, CNOT9, GPR137B, ZNF880, ERCC6, CD101, NECTIN4, ZNF845, RCSD1, APOBEC3C, SH2D2A, AP4S1, NCOA3, DDIT3, MYO7A, SIRPB1, SDCBP2, KRIT1, PTX3, SF3A1, MTF1, DUSP16, SLC39A9, DPYSL2

Column: pcbi.1010761.s009.xlsx-Epi_GEMs-V2433
Genes (43): SLC36A1, PLA2G6, NRL, NOL9, TRAPPC14, S100A12, MMGT1, DDHD2, ZNF510, ZNF721, KLHL9, TAOK2, ZBTB14, PYGL, MLH3, TNIK, SBF1, SLC35E2B, ATP11B, PI4KA, CEP250, ZNF816, SIPA1L3, POLL, INTS1, ZNF677, PPTC7, CCDC142, ITCH, ACVRL1, FOXO1, KBTBD3, PLAUR, RALGAPA2, ADA, PPM1M, PITPNM1, SBNO2, SLC23A2, RNF138, MTMR10, GNAO1, THBS2

Column: pcbi.1010761.s009.xlsx-Epi_GEMs-V2434
Genes (45): CLCA2, TBC1D5, TFEB, GLYR1, GPR34, SPOPL, C1GALT1, CAPN3, CWC22, WDR27, RNASEL, SLCO4A1, RCOR1, ZNF426, CHERP, CLCN6, BLNK, TGFA, BLTP3B, CPD, STARD4, GSN, NAF1, STRN4, PCNX4, VTI1A, MTFP1, MSL1, PPM1K, WASHC4, SERPINB13, MMGT1, ZNF595, FURIN, RHPN1, MON2, MMP14, MAML3, CALHM2, BNIP3, DDX19A, USP36, MKNK2, ANAPC1, MAP3K12

Column: pcbi.1010761.s009.xlsx-Epi_GEMs-V2435
Genes (49): ATAD2B, PID1, PDK1, HSPH1, ASXL1, CXCL17, TAF13, ZNF785, AK9, CPSF7, ZNF766, SEC23A, TSPAN4, P2RY11, FOS, FBXL20, SYP, FHIT, PRKAG2, PPFIA1, SBF2, RRP12, ZNF790, PARP8, TATDN2, CAAP1, TET2, ECM2, SMAD4, MORC3, AP4B1, HCFC1, KIAA0930, NRDE2, PIAS3, TRIM4, UBN2, OTUD3, ESCO1, WDFY3, CRTC3, RAP2C, HARBI1, S100A14, GRK3, VPS53, CASD1, HYAL2, MOSPD2

Column: pcbi.1010761.s009.xlsx-Epi_GEMs-V2436
Genes (44): ZNF569, KIF1B, IL24, ORMDL3, ZCWPW1, OXNAD1, C2orf42, UBXN2A, SLC7A6OS, TSPYL4, SYNE2, KIN, RAB30, ZNF318, NPRL2, XBP1, PANK4, MOAP1, UBR2, PHLDB3, ULK3, PRKD3, SZT2, RNF43, THEM4, SERPINB4, PITX1, VTI1A, PYROXD2, SGSM2, PRSS22, FKBP11, GPNMB, G2E3, ZBTB44, UBA1, RELT, POU2AF1, ZMIZ1, PRKACB, HFE, DRC8, ZC2HC1C, GPD1L

Column: pcbi.1010761.s009.xlsx-Epi_GEMs-V2437
Genes (45): TP53INP2, IKZF5, KLHL20, TAPBPL, UBE2Q1, ARID3B, VPS8, HDAC7, GTPBP1, ADNP2, POLI, PRPF39, KRT15, RIC1, ZNF841, TPRN, ABCC1, ALG6, LACTB, PHF3, INTS4, UMAD1, FABP4, METTL18, PLCB1, MAP3K10, ANGEL2, HYCC1, TOP2B, ADCK1, TBC1D5, AMFR, RASD1, CD68, NFKB1, CBL, CIPC, RIPK3, ZMIZ1, HELB, TMEM191B, ACAP3, PRKAG2, DPYD, FRAT2

Column: pcbi.1010761.s009.xlsx-Epi_GEMs-V2438
Genes (44): DYRK1A, SUMO4, COL17A1, PHLDA2, ARID1B, TM4SF1, ATXN7L1, ZNF784, BMAL1, ZNF383, MIS18BP1, TYW1B, EVI5, CARF, PSME4, GNG7, TMEM62, SECISBP2L, SETD4, PRMT2IP, GOLGA8B, ZNF107, HCFC2, GPCPD1, STARD9, POLI, CSRP2, SLFN12, ASB8, CHI3L2, TTYH3, ZNF529, LATS1, STXBP2, DRAM1, DPY19L3, FBXW8, MAP3K10, SOX17, OAS2, TLR1, APOE, PLXNB2, ASGR2

Column: pcbi.1010761.s009.xlsx-Epi_GEMs-V2439
Genes (49): EFR3A, TRMO, TRAPPC11, ATP6V0A2, PMEPA1, CFAP410, RELL2, SNAP47, STK38L, USP33, KBTBD7, MAP2K4, MAP3K11, JHY, SEC23A, TRIM13, ZNF107, KIAA1328, LY75, RGS18, H2AZ1, ZSWIM4, CGRRF1, ACTR3B, NFATC2IP, OTULINL, CCDC14, RPAP1, TMEM161B, LOXL1, PGGT1B, NPEPPS, ATOSA, CXCL9, ZG16B, CENATAC, MYO1F, CHRNB1, IL2RB, EPM2AIP1, BORCS6, BRD10, VPS52, ZC3H10, SNX30, ATP7A, AQP1, NCKAP5L, ANGEL2

Column: pcbi.1010761.s009.xlsx-Epi_GEMs-V2440
Genes (43): ZCCHC7, STAT5B, TRIP12, EID3, RUFY1, FRAT1, DAB2, COQ10A, CAVIN1, SLC8A1, ERAP1, GXYLT1, MAML1, GRB10, SKIC2, TAS2R4, TMEM170A, HGSNAT, ERCC5, PHF6, MGST1, BOLA2B, FOSL2, ZNF317, MLLT10, COG1, MICA, GTPBP2, PTMA, RPL3, SORBS2, NBPF11, ZNF787, ARIH2, ZC3H8, ZNF821, RBM41, TUBB2B, PDLIM3, KLHL17, KCTD13, TTC13, CAMK1

Column: pcbi.1010761.s009.xlsx-Epi_GEMs-V2441
Genes (47): DRC8, CDHR3, NVL, LYZ, ZZEF1, AP5M1, AGGF1, ABHD14A, HECTD4, GAK, TBCD, RFX1, SLC60A2, C6orf136, RETREG3, SWSAP1, MAP4K4, KCTD2, KLRC2, ZNF180, OSGIN2, NRDE2, RNF4, ANKRD52, CHD8, ABCA5, PIAS2, CUL2, WDR11, KLHL36, STARD4, RAPGEF6, ASB1, BBIP1, GALC, EML4, PLPPR2, DNAAF2, GSTP1, NOD2, PPM1D, ST3GAL6, SLC9A9, ZNF169, CFAP20, CALCOCO1, NKRF

Column: pcbi.1010761.s009.xlsx-Epi_GEMs-V2442
Genes (46): ZNF502, SERPINB4, NFATC2IP, CCDC71L, FBXO34, RANBP2, DDX60, RAB3D, PXN, PRCP, KLHL20, CREB1, KRT81, RGCC, SLC36A4, ORC4, RPAP2, CBFA2T3, CIDEB, MTM1, MAGT1, PCOLCE, ZNF18, CNEP1R1, COL1A1, GCHFR, RHOT1, NIPAL3, VPS37B, LY6K, JMJD6, MYH11, PSPC1, FRMD4A, SFN, SNX13, RP2, OTULIN, GIGYF1, UBE4B, EXTL3, PDGFA, TMTC2, ERMP1, MACIR, THADA

Column: pcbi.1010761.s009.xlsx-Epi_GEMs-V2443
Genes (44): ARHGEF15, GATA2, CRADD, E2F5, PPP2R5A, RPTOR, ZNF317, CD83, FAM117B, SMAD3, AUTS2, SPG11, VCPKMT, RIN2, BORCS6, ZBED5, LPAR5, GSDMB, PCYT2, KCTD18, RNF141, CNOT9, GNAQ, SLC51A, KLHL36, ELK4, SHPRH, MAP3K8, PSPC1, HSF4, S100A2, FOXO4, GABPA, OSBPL10, WDR6, INAFM1, ZNF256, SLC18B1, NLK, KIAA0232, PID1, TAF1A, LBH, KRT13

Column: pcbi.1010761.s009.xlsx-Epi_GEMs-V2444
Genes (44): GSTP1, LGR6, CD79B, BCL2L1, OSTM1, SMCR8, ZNF592, PGPEP1, GPR34, TTC7A, FBXO33, HAGHL, ADAMTS1, H2BC15, TESC, TMCC1, ZNF431, TNC, CNPPD1, WASHC2C, FBXO28, ZNF445, ZFYVE26, JDP2, INTS15, IL33, ELK4, TBPL1, UBLCP1, COG2, MRI1, SIRT1, CDK1, HBA2, PAXBP1, EXTL3, RDH13, STX1A, SLC25A20, RUFY2, TMEM116, PHLDA2, IVNS1ABP, LAYN

Column: pcbi.1010761.s009.xlsx-Epi_GEMs-V2445
Genes (45): COCH, CTBP2, IER2, TOP3B, EMP1, CDC42EP4, ANKRD22, TSGA10, SAA1, COG5, PKN2, CMTM8, IRF2BP2, SKIC3, RALGAPA1, RANBP9, ZNF487, PDIK1L, XRCC4, TXNDC11, ZNF275, PHF8, MARF1, HEXIM1, TNKS2, FBXO42, PHF7, CREB5, PLPP5, PEX6, EFHC1, RAD17, GRIPAP1, NBPF14, ZNF212, CMTR2, ZNF384, SLC7A6OS, UBXN11, AKR1C1, PPWD1, YTHDF3, MCOLN1, SLC2A4RG, MBOAT1

Column: pcbi.1010761.s009.xlsx-Epi_GEMs-V2446
Genes (44): UVRAG, APCDD1, JMY, GK5, ELK3, ZNF875, RHCG, CKB, TCF7L2, FBLN2, R3HDM1, TMTC1, DNAAF9, RND3, ERO1A, RNF4, ANGEL2, ABHD3, GCSAM, NUP43, SPINK6, CNOT6, CBFA2T2, CP, PTHLH, DIAPH2, SYMPK, RNF220, ALOX5, CHCHD6, HEATR5B, VPS33B, TPRN, TMEM260, PLEKHG3, TIPE1, PRKCQ, EDEM1, TBC1D19, C19orf47, IQCB1, FBXL17, HYAL2, TGM1

Column: pcbi.1010761.s009.xlsx-Epi_GEMs-V2447
Genes (43): FAM111A, NGLY1, DYRK1A, ARHGAP17, ZNF793, ZDHHC1, CDK10, CLCN6, SCLT1, ARNT, ANKRD36, RFX5, GPR82, CDC20, JADE2, NUP210, NBPF10, TSLIG3B, GIMAP7, STAT2, DYRK2, INAFM1, NID1, PHF21A, TIGIT, COL5A2, ZNF248, SLCO4A1, SPSB2, GRK5, ME2, EXOC1, AMPD3, VPS39, IL17RA, WDSUB1, DRAM1, TLE4, AK9, ZC3H6, MBD5, SMIM1, JDP2

Column: pcbi.1010761.s009.xlsx-Epi_GEMs-V2448
Genes (47): RNF38, AP3S2, ATG2B, CENPF, C16orf54, SEC31B, SLCO4A1, KDM5C, NACC2, FABP4, ICE2, TFPI, SBF1, MBD3, ANKRD37, PMAIP1, PSTPIP2, RBM33, TM7SF2, PLCH2, AJM1, CALCOCO1, ITGA4, POLL, F13A1, TAF1, ZNF440, ZNF398, MRTFB, TNKS, TENT5C, CHKB, DENND11, PHKG2, SNRNP48, AREG, TRIM21, ARHGEF7, DCAF16, CXCL1, GRB10, SLC25A24, PRIMPOL, SELENOM, TRABD2A, LMO7, IKZF4

Column: pcbi.1010761.s009.xlsx-Epi_GEMs-V2449
Genes (45): GTF2H2C, DENND3, ZRSR2, TUBB2B, NEK7, CHORDC1, SLC30A4, ETV1, ZNF292, TP53I11, ST6GAL1, IL1B, CXCL9, ZNF703, CLSTN1, STK32C, FBXO31, VPS50, EID3, FCGR2A, CSTF2T, AKAP8, TMEM144, SECISBP2L, ZNF414, CNNM2, TMEM135, IFIT5, SFSWAP, ZNF587, NCOA2, NDRG1, SRGAP2, ARHGAP24, IRAK4, ARHGAP26, LETMD1, SEMA3B, DPYSL2, FOXK1, CNOT9, DYNLT2, NEDD9, RTP4, HYCC2

Column: pcbi.1010761.s009.xlsx-Epi_GEMs-V2450
Genes (44): SENP6, ORC2, DENND10, TMPRSS11D, ATP7A, UBN2, ZNF385A, ZNF18, FOXK2, CMTR1, TECPR1, METTL22, PIK3CD, DUOX1, ARK2N, FBLN5, VWA1, MYO7A, XPO7, ECE1, RMND5A, SOD2, TMEM161B, SULT1A1, SULF1, ZNF37A, KRABD5, NFE2L3, IKBKE, PRR12, CNEP1R1, TMTC1, KDM6A, NCKAP5L, AQP3, MIGA2, KCTD2, SPATA6, MAPK14, TTC12, NUAK2, ARHGAP29, SLCO3A1, TLE1

Column: pcbi.1010761.s009.xlsx-Epi_GEMs-V2451
Genes (41): LRRC8C, EHF, RNASE7, ABCC1, ITM2A, ZNF865, S1PR2, VILL, ACSL4, USP32, AARSD1, R3HDM1, ACTA2, C10orf95, COL6A3, DIS3L2, ANKRD36B, SERPINB5, HAS2, TRIOBP, RIC1, CCDC146, CLEC7A, EGR2, ANKRD42, ZNF33A, LIPT1, CHMP6, AKNA, FCHSD2, HSPB8, TSGA10, CALHM2, INTS8, ULK1, ZNF524, NAPEPLD, TRAPPC9, SLC38A7, AP5M1, C2orf69

Column: pcbi.1010761.s009.xlsx-Epi_GEMs-V2452
Genes (48): ALS2, WDTC1, DKK1, THADA, ZNF563, MS4A6A, SMKR1, CCN2, SF3A1, ZNF280D, KPNA2, SLC39A10, ZFP90, RASSF7, RALGAPA1, SHLD2, KDM4C, MED23, TMX3, CLCN5, TBC1D31, SQLE, CERK, SLC2A4RG, TBCCD1, HES4, CCDC57, COL5A2, TAF4, ZBTB34, TPRG1, TPSB2, RAPGEF2, MR1, LENG8, LYRM1, VPS33B, TADA2B, SRBD1, GLCCI1, UBE2W, ZFAND4, TUBB2B, RBKS, ENTPD4, NAA40, CREM, SNIP1

Column: pcbi.1010761.s009.xlsx-Epi_GEMs-V2453
Genes (45): GON4L, PCYT1A, AKT3, MFAP2, KLHL25, MDC1, P4HA1, ITPK1, PABPC1L, SCEL, WHRN, TOR4A, HASPIN, FAS, TTL, ZNF160, CD33, ID2, SLC4A7, KRT6A, KDM5D, TMCO6, ZNF830, PTCH1, NFE2, CNEP1R1, TUBB2A, GNPAT, SOCS2, TBC1D14, CST6, CHD3, DST, SERINC5, ATR, SF3B3, CTTN, EXOC1, ANKRD22, FMR1, MED13, CLIP4, NEK8, RASSF7, SCX

Column: pcbi.1010761.s009.xlsx-Epi_GEMs-V2454
Genes (45): ZNF785, LRRC28, FURIN, GNAQ, GDPGP1, QTMAN, ACKR4, CXXC5, PAQR3, PTCD3, UMAD1, KDM3A, FST, GMEB2, CLDN10, CREBZF, RAD17, VNN1, SOX18, MKNK1, DCTN4, HERC3, CLDND2, HSPA2, PIEZO1, TCEANC2, ZNF680, F8, CAPG, DNAJC5, ZNF142, ZSCAN5A, UBR1, ZNF234, WDR54, TRAPPC2, PCED1A, LIX1L, SPATA6, CHUK, RNF103, TENT2, FBXL20, HES4, PDP2

Column: pcbi.1010761.s009.xlsx-Epi_GEMs-V2455
Genes (46): VWA5A, BGN, KLHL3, CXCL8, KREMEN2, GDAP2, SLFN11, RAI14, ADGRE1, CNN3, TMF1, KLHL8, GOLGA4, CALCOCO1, SLC39A10, FHIP2A, SNX30, NID1, MTMR9, ZNF257, ITFG1, KCNMA1, HSPA2, ZNF554, STK38, ERCC5, SLC25A53, VPS45, PRR14L, TP53I11, MIEF1, THAP6, ABHD3, CD93, MXD1, PLBD1, MRTFB, RABL2B, SLC22A15, KLK8, ZSCAN25, TOGARAM1, ADIRF, LIF, EPHA1, RRP12

Column: pcbi.1010761.s009.xlsx-Epi_GEMs-V2456
Genes (44): SYNE1, ZNF836, GNLY, RAB11FIP4, LY6K, TNFRSF12A, MR1, NTRK2, NRG1, GRB10, CDKN3, ANKZF1, ZEB2, TXN, SLC36A1, GZF1, SMOX, YJU2B, TMEM144, ZNF385A, PYROXD2, ATP10D, EFNA5, IPO8, CLSTN3, FAM221A, PTCD3, ACKR1, AMMECR1, SSX2IP, POGK, MB, CBX4, UGGT1, RPUSD2, ZC3H8, ZNF284, AP4S1, POFUT4, SPG11, SMURF2, HEXD, ZNF792, DDX3Y

Column: pcbi.1010761.s009.xlsx-Epi_GEMs-V2457
Genes (43): MRPL53, TCP11L2, SNX18, CFP, ZNF561, CGRRF1, ATG9B, IFITM10, USP4, ANKRD42, ZNF701, ADGRL2, ASB1, SYNGR1, CYP27A1, TNFRSF10A, TRIM4, BRAF, NAAA, SPRR3, SLC30A7, ZNRF1, PIGG, TMED5, NHERF2, FOXN2, PRKCH, DUSP16, KCTD13, CEBPD, ZBTB11, PRKACA, VPS13B, CBX4, IRGQ, FBXO41, PDLIM5, IGHMBP2, TRMT10B, FKBP15, NOL10, CASP2, RNF135

Column: pcbi.1010761.s009.xlsx-Epi_GEMs-V2458
Genes (44): E2F3, DAPK2, UBOX5, CHFR, KLHL26, KANSL3, ZNF586, IKBKB, VPS11, TAF13, TAFA2, KYNU, ALKBH6, EAF1, NREP, RESF1, LAMB3, TMEM63A, WASHC2C, P4HA2, DHX37, ZNF551, OTUD7A, ZBTB14, SLC16A3, REM2, TRMT1, CBL, KMT2D, ALG12, LRRC37A2, ASB7, GRIPAP1, SDC4, TTC33, MCRIP2, GLIPR2, BCAM, ITGA9, KIAA1958, TMEM245, MGRN1, CCDC126, CYB561D2

Column: pcbi.1010761.s009.xlsx-Epi_GEMs-V2459
Genes (47): CLSTN3, PRKRIP1, SEC16A, PLCH2, RAD51D, PDZD8, ZBTB4, CYP2R1, MAPRE2, RAF1, GTF2IRD2, SMAGP, CPEB3, SDR16C5, PGAP1, TMEM127, ZNF277, S100A2, ZDHHC18, TMEM120B, TRIM41, BLOC1S3, ZNF585B, PSMA6, BRF1, ZMYND11, RMND5A, NTS, DENND3, SETBP1, TMEM135, MCM3, CLEC11A, INSR, RBM41, KRABD2, BDKRB2, ASPM, RAB30, TMEM167B, DIP2B, LMBR1L, CR1, SLITRK4, ZNF652, BASP1, GPD2

Column: pcbi.1010761.s009.xlsx-Epi_GEMs-V2460
Genes (41): TMCC3, RNF169, NAA40, TRRAP, CBX4, ADAT2, AP1S2, MAP3K11, CCN5, DCAKD, METTL15, PTTG1, KIAA0825, LLGL2, ZNF518B, ECE1, ETV3, NFATC2IP, HIP1, GLMN, POMT1, SLC2A4RG, RUNX3, TMED8, OTUD3, ZNF212, ZNF688, POLM, SDR39U1, PCNX2, USP36, IFI27, THUMPD1, PLCXD1, TRMO, ACTN1, VEGFA, CUTC, LINS1, RRAS2, HIRA

Column: pcbi.1010761.s009.xlsx-Epi_GEMs-V2461
Genes (40): KMT5B, ZHX2, KDM7A, IRAK3, NCK2, CAVIN1, CLNK, SFRP2, MICAL1, KIN, PPP1R9B, CISH, DHX40, GCC1, VAV1, STXBP4, AOAH, SGSH, ATP1B3, ZNF14, GIGYF1, PTPRS, KRT16, PROCA1, IFI30, EPB41L3, HARBI1, PHACTR4, RERE, PIK3CA, APOM, ZSCAN5A, GNS, SESTD1, AP4S1, SPOPL, SLC16A3, PLCH2, NAF1, MAPDA

Column: pcbi.1010761.s009.xlsx-Epi_GEMs-V2462
Genes (47): MED1, SELENON, CKS2, ZNF507, PLAG1, ATG7, ATXN7L2, WIPF2, CALML5, ZNF316, SHROOM1, KPNA2, KLHL8, ARNT, SGMS2, CNTRL, DIS3, ZNF304, TSGA10, DDX19A, ZNF230, HBA2, FAM117A, TMEM65, TNS2, DPY19L3, KLF11, KBTBD3, ACP5, CFL2, CCDC159, VPS9D1, GALNT11, BAHD1, BCOR, AREL1, UBOX5, ZNF567, C3orf38, SIGLEC14, TBC1D5, MIB1, TLR5, ITGA4, CUL4B, DYRK1B, CORO1C

Column: pcbi.1010761.s009.xlsx-Epi_GEMs-V2463
Genes (46): SNAI1, CSKMT, CRIP2, PCIF1, TOB2, ATR, MR1, TMT1A, IL17RB, PRMT7, B3GNT5, RLN2, SMC1A, SH2B2, DHX40, RANBP2, SRBD1, GBP3, EZH1, TRIM52, MXD1, RAB21, BCAS1, UBN2, MS4A7, PTCD3, ZNF736, RNF170, FGD3, PLEKHH2, TMEM143, DTNBP1, PPP1R9B, SPSB2, FOXP4, NCOA1, HECTD4, MCRIP2, IL12RB1, KRT19, TNKS, RPAP2, DOCK9, DGKQ, SCYL3, RCBTB2

Column: pcbi.1010761.s009.xlsx-Epi_GEMs-V2464
Genes (44): IGIP, TVP23C, ID2, NR2C2, LIPT1, PPP1R14B, HOXD8, C1orf56, PLCXD1, NSUN3, TRMT10C, ZRANB1, H2BC21, RNF169, TIPE1, ZMIZ1, MPV17L, SLC33A1, TMEM143, BMI1, CLCN7, KIF1B, ZBTB48, QTMAN, STC1, BLTP1, ASPSCR1, TBC1D25, RABL2A, RPL3, ZNF277, ZNF267, HMGCR, NECTIN4, ZNF18, GLUL, MMP3, PRKAR2A, FADS3, CRYZL1, ZNF217, SSH1, PANK3, ZNF319

Column: pcbi.1010761.s009.xlsx-Epi_GEMs-V2465
Genes (45): ZBTB35, HCFC2, TLK1, DNAJC5, SPATA2L, NPTN, CD14, CCDC126, CCDC142, CDKN2AIP, PCGF3, STX12, ADPRM, HELB, AKT3, GPR82, DRC8, GADD45G, FAAP100, TBPL1, APOBR, NIBAN1, WAPL, AREL1, S100A4, NNT, QPCT, NFKBIA, STRN, MAP3K14, TMEM106A, PLEKHN1, TET2, MYL9, ZNF879, NUDT7, ZBTB34, DHFR2, SOX9, IGFBP7, STMN3, HSDL1, SLFN11, PPP1R15B, ZCCHC2

Column: pcbi.1010761.s009.xlsx-Epi_GEMs-V2466
Genes (45): ZNF525, CPE, GDAP2, ARHGEF7, USP4, TOP3B, CDK10, CAMTA2, SLC25A26, MBD3, ZRSR2, PPIL2, SLC39A9, EPHA4, ATP7A, COL4A1, SLC26A2, KLHL12, OGG1, CYGB, C1GALT1, RGCC, MINDY1, TAOK1, ABCG1, PGGHG, GKAP1, OAS3, KDM4C, CXCL17, HECA, ZNF397, RFTN1, GAS1, CYTL1, C17orf67, NRP1, TTC33, EPB41L3, OSBPL11, PTN, CYB5R5, MIGA2, LILRB2, TMEM154

Column: pcbi.1010761.s009.xlsx-Epi_GEMs-V2467
Genes (45): CRYAB, GALC, FRMD4A, ARHGEF2, EPAS1, FBXW4, HS3ST1, MAP3K5, EMP2, MPHOSPH9, TRIM35, ZNF320, FKBP11, AKT3, HAUS2, NABP1, CNTRL, FBXO46, ZNF276, S100A16, NFAT5, EP300, EMSY, C2CD4B, CPEB3, AP3M1, VPS13A, RAPGEF1, ALPK1, PLEKHM1, TOP3B, INTS4, ACE, ZNF461, TPCN2, C5orf63, DCAF5, ZNF77, USP32, ZNF792, TRIM39, IRAK3, ZKSCAN2, CEP170, ITFG1

Column: pcbi.1010761.s009.xlsx-Epi_GEMs-V2468
Genes (45): ANKRD49, NUDT7, PABPC1L, ATF7IP, ARL4A, PPP2R5A, CDADC1, SNIP1, SCX, AP1S3, CCNT1, NEDD1, PPM1A, IL6ST, RASA2, PARP4, DCN, FASTKD5, OTUD5, ADAMTS6, SWT1, ASCC3, KAT7, SLC2A4RG, NRF1, RCOR1, BMI1, H1-0, CEP120, WDFY4, ATG7, SMCO4, ASB1, IRF5, PITPNM2, TLE4, CCNA2, TMEM131L, CASP10, ABTB3, PLEKHH2, SYK, ZDHHC18, BICRAL, GOLGA8B

Column: pcbi.1010761.s009.xlsx-Epi_GEMs-V2469
Genes (44): VPS37B, NEK4, BMP2K, MYO6, RNF113A, MAP4K2, ZXDC, RUNX1T1, MX1, DHX30, PLEKHG3, GPHRB, H3C10, SLC16A3, PCLAF, TASOR, SMARCD3, OLFML2A, UIMC1, MMP14, ZMAT3, MMP19, TCF7L2, POLH, LYPLAL1, VPS36, UTY, NCOA4, PPP1R9B, VMO1, RASSF6, SLC36A1, DHX57, SF3A2, C12orf76, COXFA4L3, NUP43, MTMR1, FAM174B, HERC4, ASXL2, PLB1, LIMS2, KLHL9

Column: pcbi.1010761.s009.xlsx-Epi_GEMs-V2470
Genes (44): OTUD1, HEATR1, PHTF2, KPNA6, DST, ZSCAN25, ZNF800, DEPP1, LCORL, DZIP3, SNX27, DLG1, MCM7, ZBTB7B, SGF29, RNF19B, NFKBIB, NEK8, NAIF1, GPALPP1, USP7, FAM193B, CAPS, TUBE1, FRY, WASHC2C, ADTRP, ATR, NPC1, MYBL2, RPS6KC1, SOX9, TMEM88, BLTP1, CTDSPL2, INPPL1, PEX26, P2RY13, HIF1AN, C21orf91, TMEM131L, RHBDD1, IFI44, ATP9B

Column: pcbi.1010761.s009.xlsx-Epi_GEMs-V2471
Genes (44): ZNG1B, CFAP20, NR2F2, ZBTB18, PACSIN1, TIGD7, NXPE3, SMIM1, TTL, ZNF234, MTMR10, S100A16, FNDC3B, HK2, RND1, ANKRD49, FBF1, ANKRD22, ADIRF, SORD, LIPT2, TTBK2, IQCN, PMEPA1, MLKL, FRY, ZMYND8, SFN, MXRA5, FURIN, BCAS3, SPATA2L, MON2, RASSF6, SPNS3, VPS45, ZNF84, SPRY1, ZNF654, TULP4, FBXO48, SCAI, FNIP2, PARD6A

Column: pcbi.1010761.s009.xlsx-Epi_GEMs-V2472
Genes (45): NAGA, DDX19A, OTULIN, BRD3, SORD, PRMT2IP, IL6, PSTPIP2, CCL4, TTC38, NBAS, ATOSB, FXYD3, KCTD7, RBM43, LYRM9, TLR2, POLR3A, RIGI, ITPRID2, TSC22D1, YPEL1, SELENON, CCNY, BMAL1, LPAR5, FBXO9, PPM1K, CCDC88B, SF3A1, AP1S3, SPIDR, KCTD13, TMEM167B, PRMT7, FOXK2, CERT1, AGAP4, SH2B1, TNK2, FAAP100, TFEB, S100A11, HERC3, KIFC2

Column: pcbi.1010761.s009.xlsx-Epi_GEMs-V2473
Genes (42): VPS18, RAB30, MTERF2, UBE4A, CWC22, DUSP18, ZNF184, GDF15, RTP4, H4C8, SLC25A36, SAMD4A, DCAF16, LPIN2, TBC1D25, UBE2Q1, RHOBTB3, TSHZ2, ALS2, MAP3K8, ACP3, IVL, SNX14, CD226, ABHD15, PRR5L, KLK6, TAF4, PFN2, RBM26, IL32, DNAJC13, ZNF784, MMP14, PROB1, RPGR, LSM14B, SPRTN, YTHDF1, GTPBP10, SCYL2, KLC1

Column: pcbi.1010761.s009.xlsx-Epi_GEMs-V2474
Genes (45): DMGDH, GLUL, MBD5, KLHL12, ATXN2L, GLCCI1, HVCN1, NFX1, PLXNA3, DISC1, PDE4A, SPAST, DOCK11, SCAF8, EAF1, LAMA3, KBTBD7, IL33, TANGO6, PAFAH2, CALCOCO1, BORCS6, MYB, C2orf69, SRGAP2B, HIF1AN, MKI67, PPM1M, IDO1, NOL9, MAN2C1, MLLT3, PLA2G6, RASA4, TMUB2, ZNF136, PTN, CA13, PRR14, IFI27, MVD, ENTPD4, HAUS3, FHL3, CDK5RAP1

Column: pcbi.1010761.s009.xlsx-Epi_GEMs-V2475
Genes (44): R3HDM2, HSPBAP1, PITPNM1, PRR5L, MTHFSD, MCM9, ZBTB41, LENG1, AKAP8, DIAPH2, NUDT7, ZNF891, FCHSD1, ZNF500, RIC8B, P2RY13, DGKH, CCDC9, NFATC2IP, SYCE1L, MCPH1, SLX4, MS4A6A, ULK4, OTUD5, ZNF845, TNFAIP2, PLAT, ZNF7, BMPR2, BRD1, FASLG, UBE3D, TMEM164, CCSAP, TAF3, MMP2, RUBCN, PSD4, SH2B2, ZFHX3, SLC30A4, LPIN2, CA5B

Column: pcbi.1010761.s009.xlsx-Epi_GEMs-V2476
Genes (47): NBL1, CCDC82, TENT4B, STAT6, SLC49A3, TBCCD1, VPS11, SLC4A8, SPINT1, ZNF557, HIF1AN, SMARCC2, MED23, NUP153, BBIP1, TMEM191B, VPS37B, RTKN2, ATXN7, SERTAD2, FBRSL1, C2CD5, HOPX, ANGPTL4, FBXO33, HIRA, NAMPT, FAM221A, REC8, SYMPK, LGALS3, GNAQ, NEDD9, FAP, LLGL2, SLC25A35, ARHGEF37, PLK2, IGIP, ERGIC1, STRADB, CLASP1, APAF1, KCTD2, TNFSF15, TBC1D20, FBXW4

Column: pcbi.1010761.s009.xlsx-Epi_GEMs-V2477
Genes (44): ERMP1, RNF44, RALGPS2, CCNB1, BICRAL, UBXN7, RAPGEF1, ZNF638, THADA, AGO2, IL17RA, TMEM192, PDE4A, ATR, GM2A, MRPL10, ZNF787, ZNF26, AP3M2, ZBED5, CTSK, PLCE1, DENND2D, CYGB, ZMYM6, TAPT1, CFAP410, H2AC25, ARL8A, TTPAL, LGALS8, EXOC2, CTSS, ZNF419, CRYAB, MADD, PLEKHN1, TPRG1, IRF5, ZNF281, SLC9A8, ZHX2, WDR48, C2CD5

Column: pcbi.1010761.s009.xlsx-Epi_GEMs-V2478
Genes (43): ZNF891, MAFK, F2R, ARL5B, ZNF417, PYROXD2, SLC7A6, ALDH5A1, KRT19, C12orf76, RP9, MYO1F, EEIG2, AHCYL2, CDKN2AIP, MCAM, PRRC2A, SPTBN1, INTS6L, RPA4, NSUN6, ZSWIM8, U2AF1L4, CUL4B, NBAS, ZNF212, IFI30, GMCL1, ELF4, FLOT2, STAT2, P2RY11, ITPK1, SMARCC2, KBTBD3, SPOCK2, STXBP3, DXO, STMN1, USP36, NR4A1, ACADSB, USP33

Column: pcbi.1010761.s009.xlsx-Epi_GEMs-V2479
Genes (45): CHI3L2, TMEM106B, CWC25, TRANK1, SHPRH, CD302, SIN3B, S100A14, BKGD, FBXO38, GPRIN3, BATF, SRBD1, ASNSD1, ZNF148, ZNF141, KYAT1, UNC13D, ZNF551, GRAP2, ADIRF, USP24, STC1, DRC2, SKIC2, SBK1, DEPP1, POLG, RASGRP3, PNPT1, HAUS3, CNST, OXR1, SRGAP2C, ARRDC2, AP4E1, SLC25A44, PAQR8, LPGAT1, ABHD18, NECTIN4, PRPF39, UGCG, ARHGEF37, TRAF5

Column: pcbi.1010761.s009.xlsx-Epi_GEMs-V2480
Genes (46): HSPBAP1, RCAN1, OXNAD1, SLC9A8, PLEKHA1, FBXO41, ID1, MINDY1, HELQ, H2BC11, DMAC2L, FLT4, BACH1, ARHGAP17, SLX1A, ZNHIT6, KLHL2, LPAR5, CDKN3, PHAF1, TTC32, NACC2, FAM110A, VCPIP1, SLN, CUL2, SLC25A26, BTN3A1, HSDL1, VPS11, KSR1, AP5B1, N4BP1, ASCL2, SF3A1, PBX2, TSC22D2, SIGLEC1, FOXO1, DHRS3, OSGIN2, MMP11, RAP1GAP2, C1orf174, SCGB3A1, LDLRAD4
